Paper: PMC4526223
Gene lists read by software from the paper's tables and supplementary files (Rummagene). Names were converted to human gene symbols, whatever the organism studied; row order is not kept.

Column: pone.0134834.s002.pdf-2-Unnamed_2
Caption: STEPS Instruments Nepal 2013 (Code Book).(PDF)  Click here for additional data file
Genes (5): C6 C5 C4A C3 C2
